Paper: PMC7676910
Source: Rummagene, which extracts columns of genes from supplementary tables. Genes are given as human symbols even where the study used another organism, and not in the table's order.

Column: fvets-07-558905.nxml--Gene
Caption: the SensiFAST SYBR Lo-ROX (BIO-94020; Bioline) in a Stratagene thermocycler with primers listed in **Table 1**  List of primers used in this studyCD44*CD90*CD105*PPARγFABP4COL1A1ALPRUNX2SOX9RPL4TOP2B
Genes (8): CD44, COL1A1, FABP4, RPL4, RUNX2, SOX9, THY1, TOP2B
